Gene lists read by software from the paper's tables and supplementary files (Rummagene). Names were converted to human gene symbols, whatever the organism studied; row order is not kept.

Genes (122): SEMA3C F5 EGFR LRP1 FAT2 HCN1 RB1 LZTR1 MUC2 FBN3 NF1 TPTE MYH2 PIK3R1 CDH18 CNTNAP2 MROH2B MXRA5 MYH4 ZNF814 DSG3 PTEN ABCC9 ZBTB20 KEL STAG2 SDK1 GABRA6 USH2A IDH1 ATRX SLC6A3 CSMD3 DNAH8 SPTA1 SCN10A MACF1 BCOR LRP2 DMD OBSCN CELSR3 FLG EPPK1 SPAG17 DNAH5 LRP1B KDR TSHZ2 CDKN2A FCGBP SMARCA4 TRRAP NEB ABCB1 ABCA13 HSPG2 RELN COL22A1 IDH2 CIC NBPF10 AFF2 THSD7B NUP210L ADGRV1 KIF2B CHD9 COL6A3 NOTCH1 RIMS2 FLG2 MUC16 DOCK5 RYR2 TP53 PCDH19 TTN RP1 FUBP1 PDGFRA NLRP5 DRD5 CHD8 CACNA1E PCLO APOB MKI67 KRTAP4-11 TCHH DNAH11 DNAH2 SYNE1 DNAH7 RYR3 POTEC FRAS1 TCF12 MUC4 DSP DNAH3 FBN2 DNAH9 KCNB2 TAF1L MUC5B PKHD1 C3 ADGRF5 PIK3CA MYH8 AHNAK2 GRIN2A MYH13 MYO3A DCAF12L2 ARID1A COL1A2 HRNR SCN9A MUC17 HMCN1
Column: 40478_2015_265_MOESM1_ESM.xlsx-Supplementary_table_1-Supplementary_table_1_Genetic_changes_associated_with_survival_in_the_entire_TCGA_GBM_and_LGG_datasets; 40478_2015_265_MOESM1_ESM.xlsx-Supplementary_table_2-Supplementary_table_2_Genetic_changes_associated_with_survival_in_IDH-wt_gliomas; 40478_2015_265_MOESM1_ESM.xlsx-Supplementary_table_5-Supplementary_table_5_Genetic_changes_associated_with_survival_in_IDH-wt_alt_7_10; 40478_2015_265_MOESM1_ESM.xlsx-Supplementary_table_6-Supplementary_table_6_Genetic_changes_associated_with_survival_in_IDH-wt_7_10_wt; 40478_2015_265_MOESM1_ESM.xlsx-Supplementary_table_7-Supplementary_table_7_Genetic_changes_associated_with_survival_in_IDH-mutant_gliomas; and 2 more

Genes (8): PIK3CG PIK3C2G PIK3R4 TP53 PIK3CA IDH1 PIK3R5 PIK3R1
Column: 40478_2015_265_MOESM1_ESM.xlsx-Suplementary_table_3-Unnamed_15

Genes (7): IDH1 PIK3CA PIK3CG PIK3R1 ATRX TP53 IDH2
Column: 40478_2015_265_MOESM1_ESM.xlsx-Suplementary_table_4-Unnamed_11

Paper: PMC4690424
